Paper: PMC13737201
Gene lists read by software from the paper's tables and supplementary files (Rummagene). Names were converted to human gene symbols, whatever the organism studied; row order is not kept.

Column: 41698_2026_1596_MOESM2_ESM.xlsx-FA_prevalence-Unnamed_1; 41698_2026_1596_MOESM3_ESM.xlsx-FA_alt_breakdown-Unnamed_1
Genes (9): FANCA FANCC FANCD2 FANCE FANCF FANCG FANCI FANCL FANCM
